Paper: PMC11473369
Source: Rummagene, which extracts columns of genes from supplementary tables. Genes are given as human symbols even where the study used another organism, and not in the table's order.

Column: 44161_2024_544_MOESM3_ESM.xlsx-Supplementary_Table_5-Supplementary_Table_5_Information_of_76_conserved_genes_with_human-specific_cardiac_enrichment; 44161_2024_544_MOESM7_ESM.xlsx-Genes_with_human_cardiac_enrich-Unnamed_0
Genes (66): WNT9A, VWDE, WASHC2A, NALF2, LNX2, GKAP1, ICAM1, CREB3L1, C5orf46, CPVL, SLC25A30, DDO, HEPH, CREM, TUBA3E, FOSB, ZFP57, B3GNT7, JAK2, SLC13A4, UAP1L1, MTHFR, ARG2, TRAFD1, TUBA3D, SLC29A1, RGPD6, PLCXD3, TNFRSF4, RPL27, EFHC2, PLEKHG4B, FNIP2, CFAP61, STAT4, PNCK, CYP4B1, MBOAT1, PRSS50, SESN2, TNMD, SLC5A1, GADD45A, RPS3A, EIF2AK3, FMO2, DYNC2I1, PPP1R12C, PFKP, PPIC, SHMT2, PKN1, P2RX1, CNOT11, TYRP1, MLYCD, VPS8, GADD45G, CPNE5, TRIB3, DGKI, TEDC1, LDHB, IRX6, GUCA1C, ZNF318

Column: 44161_2024_544_MOESM3_ESM.xlsx-Supplementary_Table_10-Supplementary_Table_10_Description_of_selected_cardiac_markers
Genes (174): MYO18B, VIM, TNNT3, LMOD3, MYZAP, RAPSN, ASB10, ACTA2, DDR2, MYOZ1, NRAP, LRRC39, IP6K3, CNN1, C1orf105, TECRL, PPP1R3A, MB, TRIM55, ASB2, PERM1, TCAP, CMYA5, RD3L, TENM2, CHRNE, JPH1, SLN, MYOT, SPTB, LRRC14B, PROB1, LRRC2, STRIT1, ENO3, HAND2, XIRP2, APOBEC2, SGCG, ANKRD2, TRIM63, COX7A1, ASB15, GJA3, FBXO40, SMYD1, NEB, NKX2-5, MYH7B, TMT1B, NPPA, SCN5A, TBX5, RRAD, CCDC141, MEF2C, RBM20, PEBP4, MYBPC3, MYH7, ASB11, FLNC, KBTBD13, SRL, MYH6, ACTN2, SLC25A4, COX6A2, HRC, TRIM54, CSRP3, TNNT2, ITGB1BP2, ALPK2, SMCO1, PDGFRB, NPPB, SBK3, KLHL41, MYOZ2, PKP2, RPL3L, ADPRHL1, DHRS7C, DES, PXDNL, NEBL, ASB5, CA3, LRRC10, NTMT2, KLHL38, USP13, RBM24, MYOM2, TNNI1, SMTNL2, MYPN, ANKRD1, MYL3, CKM, HAND1, LMOD2, KLHL31, HEY2, PYGM, DAND5, HSPB3, MYLK3, SMPX, ASB18, PLN, NT5C1A, TMEM182, POPDC2, TNNT1, SYNPO2L, OBSCN, EEF1A2, TBX20, HSPB7, FHL3, CASQ1, SBK2, KLHL40, C4orf54, MLIP, MYOM1, ADSS1, LDB3, SYPL2, ART3, VCAM1, MYL7, C10orf71, FABP3, ASB12, TNNI3, SIRPA, CASQ2, KLHL30, XIRP1, CAVIN4, MYL4, MYOM3, HHATL, HCN4, ATP2A2, TAGLN, NMRK2, NR2F2, CORIN, ABRA, ACTA1, SNAI2, TXLNB, KLHL34, TTN, POPDC3, ALPK3, TPM1, C14orf180, FITM1, CAV3, RYR2, UNC45B, ACTC1, NALF2, CLIC5, MYL2, TRDN, CKMT2, TNNC1, HJV

Column: 44161_2024_544_MOESM4_ESM.xlsx-Human_vs_primates-gtf_id
Genes (452): NHSL3, VEZT, ZNF516, PCSK7, NIBAN2, MRC2, FLNB, C1QC, CSRP1, RABL6, VSIR, CEP70, HPCAL1, PTGES3L-AARSD1, CFAP36, MKKS, RWDD1, EIF2S2, BID, PPCS, NDRG1, FBXW4, SHLD2, ZNF343, SUN2, UBXN6, FAM220A, BAZ2A, NUMB, IGFBP3, PTP4A3, DDX6, EHD4, PDLIM4, DEAF1, COPB1, RAB7A, CFD, AVPR2, FN1, PIP4K2C, SLC39A13, SYT13, QRSL1, FIS1, STK10, DCTN3, VASP, AP1M1, MYH7, GPATCH8, SOX9, CDC42EP4, LYSMD4, MLLT3, LITAF, ZNF207, TEX22, DPYSL3, CACTIN, CD81, HEY2, TLK1, MBP, NHERF1, ZC3HAV1, SRSF2, CCDC112, LEPROT, KRCC1, MORN2, PCDHGA1, PSMG1, RRAGD, FBXO46, DLL4, ABI2, MYOF, TRMU, SUPT3H, HNRNPD, QSOX1, AKAP7, DYNLRB1, ITM2C, GKAP1, SOD3, PIEZO1, ZBTB7A, SLC11A2, TRIP12, SREK1IP1, STK33, C5orf15, HGS, HDGF, C1orf216, MCL1, ITGB1BP1, GATA4, CDC123, CASP2, GTF2A2, NOA1, PXN, INPP5D, USP7, RAB28, LTBP4, TGFB1, PUF60, NOL6, MBIP, MTA3, MYRFL, TYSND1, CUL3, SETD5, CAVIN2, RNF185, NINJ1, MTERF2, MAPKAPK2, SCRG1, TTLL1, COL5A3, RAP2C, SEC61A1, RAB12, RNF10, SH3GLB1, JUN, UXS1, RBM23, FAM204A, CEP104, COL3A1, LTBP2, ERP44, THOC5, PLEKHB2, LASP1, GCC2, CWC15, CRIM1, LRRC41, KLF4, SDF4, CHRAC1, GOLGA4, ZNF629, RECK, TMED7-TICAM2, MYADM, MTIF2, KLHDC2, KLF2, HTD2, CALCOCO1, DOHH, CAPRIN2, WDR45, CENPT, BCL7B, TBL2, COL15A1, ABT1, HSPA12B, TBC1D24, ADGRD1, RAB17, NECTIN2, NSMCE2, COL5A2, KHSRP, TXNL4A, RFX1, FSCN1, MICAL1, COL12A1, USP48, SS18, EXD2, ZFP36L1, TRAPPC6B, CD99, CAVIN1, MRPL51, COL5A1, ZFYVE27, COL6A3, NUDT21, CLEC11A, BLVRA, EMC10, RCC1, FGD1, CYREN, FXR1, NDUFAF8, TNXB, IMPA2, SERPING1, HERC1, NR4A1, MED6, APTX, TMEM109, DLK1, PRXL2C, CD109, FRMD3, PITPNA, INIP, CCNI, AMZ2, CZIB, SNF8, TOR3A, IFI6, SMAD4, ARL1, ATP5MK, COPRS, STX8, FAAP100, MAN2B2, MOV10, MARVELD1, GTF3C6, KANK3, MKLN1, GTF2H1, TESC, WWP1, AGBL5, CES2, VGLL4, TCAF1, HERC4, NSA2, DPH2, CNOT2, SURF6, PLBD1, COL4A1, OBSL1, TAPBP, STMP1, SDC2, TOMM20, PPP1R15A, HM13, PLIN3, GDI2, HDGFL3, PROCR, NOMO2, PARP9, PYCR3, ADD1, GPR108, METTL26, TPM2, HSPBAP1, DUSP1, PLAT, PACSIN2, EMC2, TM9SF4, INSIG1, CPT1A, RAD23A, SLC26A11, KTN1, TRDN, DNAJC21, TBC1D15, PLK3, NGLY1, CYYR1, XIAP, SAMM50, SYVN1, IGFBP5, NID2, RNF8, YY1AP1, KLC1, UBE2S, SPG11, FBLN2, BBIP1, SLC2A8, FOLR2, FRA10AC1, SCFD2, PTBP1, GATD1, PCNX3, MORF4L1, PYROXD1, MYH7B, MAPK9, CDKN1C, B3GALNT2, VAT1, ZNF83, TRIM65, CISD1, HSPG2, L3HYPDH, MOB3A, HOMER2, LYPLA2, RINT1, WDR73, COL1A2, TERF2, MAP2K2, PROS1, FAF1, ZBTB44, PSAP, MFSD12, CX3CL1, DEDD2, TCIRG1, SPRING1, AK1, PPP3CB, SLC9D1, MKRN1, TPBG, OTUD5, ATP6V0B, BTF3, ZMYM5, NAP1L4, MGAT4B, TLCD5, VPS37A, TMEM106B, HYAL1, TAGLN2, DAZAP2, COL6A2, IRF3, TCF3, ACKR3, EPAS1, CLDN12, PDCD7, YEATS4, NRDC, EIF4H, DYM, HSPB6, ZC3H14, CD93, NEURL1B, SSB, AGTPBP1, SASH1, PRXL2A, KIRREL1, CD164, CTNNAL1, ZNF385A, GNPAT, EIPR1, PODXL, ATPAF2, SENP6, TOLLIP, CCNT2, SNAPC1, AZI2, ANKRA2, MAP1S, SRRD, TLN1, TEPSIN, RYK, MAVS, SUPT20H, TMUB2, POLR1D, MYOZ2, ATP5MJ, FKBP3, PLEKHM1, PLXNB2, SDAD1, UAP1L1, USP16, SIGMAR1, HNRNPK, TMCC2, AXL, ANKRD9, SYT11, PRKACA, AP2B1, EEF1A2, ZXDC, NDUFA1, THEM4, SLC1A5, ETAA1, APOLD1, GSTM2, SF3B4, NBR1, PGRMC1, MED14, COL1A1, KIZ, USP25, SORD, FAM168B, SLC25A27, GM2A, MYL2, WDR13, MAFK, KAZALD1, ZFP36L2, COLGALT1, COL6A1, C1QA, U2AF2, CYP46A1, MARK1, TMEM41A, ENO3, VIRMA, CHERP, LMO4, UNC5B, RBM14-RBM4, CPNE1, ZCCHC10, CCN5, CANT1, VPS4B, LRRC27, GMPR, IRS2, DCAF6, SLC46A3, FOSB

Column: 44161_2024_544_MOESM4_ESM.xlsx-Chimp_vs_primates-gtf_id
Genes (619): PPT1, ESRRG, SKI, CLTC, SMAP2, TSG101, PHF20, TIMM13, SNX18, SNRPN, UBE2D3, GFPT1, TNS3, RAP2C, DAGLA, DNPEP, RTL6, ATP2B4, NKAP, FBXO28, ZNF324, POGK, RNF111, NUDC, MRPL16, CETN3, FABP3, MIB2, FBXW4, UBXN6, SUCLG1, SPTY2D1, DGCR2, SEC16A, MBNL1, MRPL51, DESI2, PPFIBP1, ARID1A, SYF2, KAT6A, IFT74, HMGCR, NUDT9, ANKS1A, CDC42SE2, APLP2, MTRES1, SLC12A2, SCAMP1, NR2C1, CDK12, OXSM, BABAM2, ERMP1, UBR5, ABLIM1, ATXN10, SSR1, GANAB, AK6, PAF1, TRMT11, WNK1, EP400, MANEA, SUB1, SPTB, AK1, URM1, SLC11A2, PLBD2, SYCE2, HEY2, MICAL3, S100B, SLC38A1, MAN1A1, LPP, YTHDF3, TNNC1, SEC61A1, RTL8C, SLC35D1, PSMC5, TMEM245, DCXR, C19orf25, NFYC, CAMTA1, PALM2AKAP2, RTCA, ZEB2, AAMDC, ATP5PD, CD109, MTX3, ARL14EP, SPAG16, QSOX2, AP1G1, ANKFY1, EIF4G1, DCP1A, UBE2B, TRAPPC11, FAM168B, HDAC9, SLCO2B1, TCF12, MRPL47, ATP9A, MYO6, TNS1, KAT8, CD93, ERMARD, HIP1, COL4A2, ARHGEF17, GATB, NOC3L, HYOU1, SLC25A46, MAML2, AK2, TCEAL4, PFDN2, LPCAT1, SLC12A7, FHIP2A, ZNF398, GRHPR, LANCL1, EXTL3, ATP5MJ, FCMR, ZNF211, SAR1A, VPS4B, SAT2, SLC7A1, FAM20B, NDUFS4, JCAD, FXYD1, CHCHD3, UFL1, CUTA, DPAGT1, CTNND1, NDUFB5, COL4A1, FBXL18, RANGRF, MRPS34, UFSP2, ZNF697, CRK, PRKAR2A, IFTAP, ARHGAP31, ISY1-RAB43, PUM1, PHACTR4, TMEM209, ADAM17, KIAA1671, MAPK14, PLEKHA2, BEX3, SLC23A2, ADAR, INTS2, MRPL1, SLC39A13, MRPS21, ST3GAL1, GOLGA3, NDUFS3, PHETA1, ILK, MTERF2, SLC26A6, MYO1E, SCARB2, ZBTB46, EHD4, SLC35E2B, DAG1, TOM1, SASH1, CCDC85C, GKAP1, UXT, NDUFA8, COL5A1, ATP5IF1, WWC3, RASA1, STX8, NDUFA5, XPNPEP3, HUWE1, DDX3X, PALLD, NSMCE2, TMED8, RAB14, PER1, SYNRG, FXR1, FAM162A, NCOA2, SRRD, CELSR1, GRSF1, AKNA, HS2ST1, SECISBP2L, RAD23A, DEPP1, DNAJB2, CHD6, PCYT1A, DCUN1D5, ETFB, PHF6, COX6C, NUP88, DPYSL2, PSMA4, PLEKHM3, MRPL28, PRXL2C, UQCRB, UTRN, ATG2B, LCMT1, DBI, COPS3, SF3A3, SERPINB6, DDX1, LEMD3, WASF2, RHEB, RNF40, VASH1, MBNL2, NAT9, OSGIN1, PDLIM1, PPP1R7, SLC4A7, FILIP1, WIPF1, EXD2, GSE1, VANGL1, NDFIP2, THOC7, MED1, ZMIZ1, SOCS7, ZDHHC1, TTYH3, LUZP1, REST, MAP2K5, MTSS1, NIBAN1, SDE2, MIDEAS, DNAJC1, MAGOH, B4GALT1, NR3C1, PRRC2C, MRPL46, HMCES, COX6B1, NDUFC2-KCTD14, FRMD3, MIB1, IDI1, CHMP2A, TTLL4, DEGS1, CREBRF, ECI1, CRAMP1, C18orf21, EEF1D, PPP2R2D, RRP15, HMOX1, EIF2B3, MFSD12, NFAT5, RMND5B, ERC1, PSMD6, LSM8, ERCC1, NOTCH1, PYROXD2, PDXK, DYNC1LI2, ARFRP1, TRNAU1AP, PACSIN2, SEL1L, NADK, PRODH, TBL1XR1, NTPCR, ACTR3, TNNI3, SLC7A5, INTS8, ZNF366, MTX2, PTOV1, SEMA7A, PLAGL2, FBXL3, GNL3L, TXN2, GLRX2, SERINC1, GTF2A1, MYADM, RAPGEF1, EVL, NOP9, MRPL39, C2CD3, SLC25A3, RPUSD3, CLSTN1, MAGT1, G3BP2, PARVB, PMM1, PPP1R12B, NHSL3, ESD, MTCL2, GEMIN8, AZI2, SON, ITGB2, MRPS23, UNC5B, PTPN14, ASH1L, ABCB10, INSIG1, PUM2, NUDT21, RPAIN, TEDC1, NRAS, MORC3, TEX22, ZNF32, EIF2B4, AFF4, ITPA, CISD1, SURF4, ZC3H12C, NOTCH2, PDZD2, INPP5D, ATG13, SP4, MTPN, HEG1, COPRS, RAD1, PRMT2IP, GNE, MIEN1, GLCCI1, ZMPSTE24, HEATR5A, USP42, KIDINS220, ZNRD2, CTNNAL1, DUSP6, STK10, SEPTIN9, MITD1, SRC, SPP1, ZKSCAN1, WDR3, SYT11, LBR, CPEB4, MGA, CHTF8, GLS, NCOA7, MPND, EIF4G3, CD276, ZNF609, CAP1, COX7B, FBXO9, PTGFRN, PFKFB4, FAF1, OSGEP, ILKAP, AKAP13, SLC45A4, KLHDC2, LATS2, ASB7, TPP1, TNNT2, RTF2, CCDC134, SUGT1, HELQ, FBXO30, ITGA6, CTPS1, SEC22B, CIMAP3, B2M, RPL3L, WWTR1, COL4A5, CD164, SLC39A9, AVEN, RBMX2, PCNX3, FIS1, SLC8A1, LASP1, MRTFB, GID8, HMGA1, MEGF8, UHMK1, TGOLN2, TXNDC17, RALGAPB, PRAG1, ZC3H14, FAM13B, RNGTT, ANKRD52, PRRC1, KCNAB3, NT5DC1, PRDM2, GPR107, DNMT1, SS18, FOXJ2, RBBP5, RPTOR, CACNB1, RABGGTB, MARF1, PLXNA1, TCF20, WDR36, CRKL, HSPBAP1, GAS6, ATP6AP2, IPO9, COMMD3-BMI1, NOL6, JRK, SAMM50, GPN3, SGSH, HELZ, MAP7D3, ZNF24, THAP4, TMEM64, ZNF236, AFF1, SMAD5, VPS29, RCC2, NDUFA12, FRYL, KPNA6, PDCD5, S100A13, SOD1, LMAN1, DHX16, CRIM1, PFDN4, CCNDBP1, TLN1, MCL1, TUT7, ZFP36L1, MTA3, CPT1A, NSA2, TACC1, MICOS10, ATRX, MTF1, GSR, CIAO3, NACC1, USP22, GPS2, ANKRD50, MAN1A2, HARS1, HYI, NSFL1C, TNPO1, XIAP, PRRC2B, BBX, IRS2, EXOSC7, SRPRA, LRP6, GGT1, DARS2, FAM168A, LAPTM5, BAHD1, HCFC1, ANKS3, ATRN, ZNF746, SETD7, POLR1D, HIPK1, PLEC, CTR9, SLIRP, RFC4, AGRN, ZFYVE16, SMC1A, SLC25A44, NDUFB1, NCOR1, AHCYL1, SUSD6, DIP2B, CREG1, NSMCE1, ACTR2, BAZ2A, PSEN2, GSTK1, BLZF1, YAP1, MBP, KIRREL1, ZBTB10, ATP5ME, PSMB7, BLVRA, FNDC3B, CHD9, SLC30A6, PYCR3, CHSY1, PJA2, SPAG7, MCRIP2, PRR14L, DSTYK, RBM19, HPF1, ADAMTS15, SMG1, ZC3HAV1, TNRC18, ARHGEF2, SSBP1, SUN2, SMARCC1, WDR7, FSCN1, CREB3L2, ZFR, SLC7A2, SRFBP1, UXS1, ETV3, TBL2, NPM3, ELOF1, SP1, PACC1, DIPK2A, NDUFA6, FAM50A, EIF3G, AREL1, TPST2, PLAAT3, NUDT19, CEP20, TTLL1

Column: 44161_2024_544_MOESM4_ESM.xlsx-Rhesus_vs_primates-gtf_id
Genes (508): ETAA1, WAC, RBX1, CRIP2, RAB11B, ARHGEF6, CLEC16A, SNX13, PALB2, ACAP2, ADAMTSL5, TSEN15, XKR8, WRN, GTF2H3, MICOS13, KLHL12, RPS6KB1, MARCHF6, CSDE1, DDX60L, POLI, PLEKHA4, TINF2, PHYKPL, DDI2, SEC23A, ERP44, ARL4D, LTAP1, TBK1, AKR1A1, WAPL, NAAA, ASS1, HECTD2, ZNF721, C1orf52, NME3, SPDL1, HBS1L, GTF3A, UROS, DNAJC13, NME6, RARS2, LMBR1, CFAP251, CARNMT1, ZFAND3, HNRNPA2B1, DPP9, COA1, CNOT6, NUDT2, GOLIM4, NDUFB7, PPP4R3A, TERF2IP, ST7L, MIER1, POMGNT1, ATG16L1, DMAC1, DUT, IPO8, CHCHD10, PTTG1IP, SCAND1, MDH1, JMY, YWHAE, GADD45G, PTPRK, REEP3, NCDN, NXPE3, RPS27L, HIPK3, PHACTR1, BLTP2, SENP5, ZNF684, ACVRL1, MTMR10, BMP2K, SUPT20H, SERTAD3, CHMP5, MTOR, RABEP1, LNPEP, MRPL4, NUDT16, SMC5, STK24, ROMO1, MDM4, ARHGEF11, UROD, SLK, ZNF343, BECN1, CAB39, MTM1, PSMB4, HABP4, GIMAP5, FBLN1, ATF1, ZNF106, DRAP1, KIAA0232, RBBP8, M6PR, GXYLT2, PHIP, CDKN1C, PRDM11, ZNF518A, PYROXD1, TMEM204, ILF2, BCL7B, TMEM160, HDGFL3, GADD45GIP1, PGAP6, ODC1, MRPL49, CSNK1G3, UFC1, MYL12B, MTUS1, STRN3, SIGMAR1, PHACTR2, SENP2, FAM219B, COPE, TGFB1I1, PITPNM1, OTULIN, PKIG, COPS9, RNF5, NDUFS7, PPM1H, RPL27A, NDRG1, CDC42BPA, COL6A2, CBX5, RPP30, CAPNS1, SBF2, HSF1, VPS54, EXOC5, COMMD4, PSMB3, KAZALD1, QRSL1, ARSG, RNF180, COQ9, SKIC3, WSB2, MDM2, SLC2A8, PAM, GALK1, TCF15, USP39, MALSU1, DPH5, KIF5B, CLEC3B, PDZD11, PHC3, SPPL2A, TPD52, LSM3, OTUB1, UCP2, SYNJ1, NF1, ZNF888, SLC4A3, ATP11B, TMEM116, MRPS26, BCKDK, RBM42, NR1H2, ECHS1, CILK1, DUSP22, B3GLCT, NIN, ICE2, PIGA, ECHDC2, CHCHD5, MRPL15, LGALS3BP, MRPL17, LTBP4, TMTC3, ARHGEF9, UBL7, ATP6V1A, SMG7, QSER1, XPO6, LEPROT, DGUOK, CHUK, ERLEC1, IGFBP6, MPV17L2, APC, PEDS1-UBE2V1, TIPRL, SOS2, DSC2, PCBP2, THAP5, EPB41L3, TSR3, S100A6, ACOT8, SERAC1, FBLN2, COL1A1, SNAPIN, TPI1, MAPK6, HAPSTR1, MACF1, ZDHHC3, POPDC1, POLR2H, ZNF626, MVB12A, RPP25L, PCOLCE, RPL27, TAB2, TRAPPC10, RNF10, TMEM192, RABEP2, FBXW11, USP16, SERINC5, WASF3, SETX, F10, ZNF426, JAGN1, YPEL5, WWP1, ASPSCR1, DNAJC3, NOSIP, DNAJC15, TMCC2, MRPL43, CCN5, DENND5A, SERGEF, PLEKHA3, ATAD1, SDAD1, ESYT2, SIPA1L2, LMO4, IFI27, MRPS22, SIKE1, ELP2, NDUFAF3, PSMD7, HTRA2, MTDH, CEBPZOS, CCDC122, ENTPD4, SNX19, DCTN2, ERCC6L2, WDPCP, SNW1, PAPOLA, RBM28, GSN, HYAL1, ATOSB, CHTOP, PEPD, EVA1B, COQ7, BTBD7, PSMB5, ATP11A, SLC30A5, AGO4, RARRES2, ZNRD2, ARHGAP35, RPS19BP1, ZNF200, ANKRD9, SQSTM1, TRAM1, NLN, SMARCA5, R3HDM1, CLIP4, GNA12, DNAJC4, SLC9A6, WDR45, MYO5A, EFR3A, NEK9, TRIR, VPS13C, DCUN1D1, NDUFAF8, SERP1, FBXL12, BAZ1B, RAB11A, PPP4R3B, MFAP4, RC3H2, RABEPK, KLHDC9, SLC7A6OS, SELENOM, L3HYPDH, TNPO3, LMTK2, UBP1, TMEM106B, SDR39U1, DYRK1A, KIF22, LRRC47, ROCK1, ADCY9, UBE3C, SACS, COPS8, KIF2A, ERAL1, GALNT1, SCAF11, ARPIN-AP3S2, MTNAP1, APOE, ATP6V1C1, B3GALNT2, DDX24, BOLA1, PHB2, RAP2A, SERPINF1, MPV17, ANXA11, DPY19L1, PSMA5, LGALS3, ZBTB44, OSGIN2, SLC35F5, CEP83, TBC1D14, RAF1, ISOC2, HDHD3, MRPL9, POLR2E, DNAJC21, SHARPIN, CHST10, EIF2AK4, TRAF7, CST3, TTC19, PSMD8, PRKACA, TMF1, SNRPD2, SIRPA, CSRNP2, OGFOD2, BCL2L2-PABPN1, LSM5, RNF6, BAG5, MAPKAPK2, TUBA1B, RRAS, EFCAB14, CYB5R4, COQ5, FAM204A, ERO1B, R3HDM2, TSPO, USP13, NUBP2, SNX9, PROCR, TNFAIP2, RPL18, BROX, PIK3CB, RFC1, SEC13, PGRMC2, MFHAS1, TBCB, HSPB1, VPS53, GNPAT, MRPL20, HPS5, KIF1C, AKT2, TMEM129, ELK4, KMT5B, NF2, DCAF6, MAPKAP1, LRP10, MPRIP, ZZEF1, TUBGCP3, PHTF2, HIGD2A, ITGB1BP1, ATP6V1E1, PLPBP, RPRD2, DMXL2, ACADS, IRF9, TRIM44, ERGIC2, CLSTN2, TM9SF3, C1orf53, TMEM63B, RBP1, DNAJC5, CIB1, G6PC3, PITPNA, ECM1, SPCS3, NDUFV1, TCP11L2, COMMD5, ARHGAP18, STYX, RIC1, CHKB, TAOK3, EXOSC5, ICE1, C3, SORBS3, PGBD1, URI1, STT3B, LNPK, GPX4, NBL1, C1orf198, BPNT2, TSC1, NIPSNAP1, NQO2, MRFAP1L1, ATG3, CEBPD, RUVBL2, NAXE, NSMAF, CDC42EP5, NCKAP1, RECK, AGPAT1, DENR, PPP3CB, PAFAH1B2, NHERF2, PFN1, FURIN, ATP6V0A1, ACTR1A, MAP3K2, ANAPC15

Column: 44161_2024_544_MOESM5_ESM.xlsx-Levels_Ribo-seq_CM-Unnamed_0
Genes (27): PDGFRB, MYH6, TNNT2, HAND1, MYH7, DDR2, TAGLN, SIRPA, NPPB, HAND2, NPPA, ATP2A2, TNNI3, ACTA2, HEY2, TNNI1, VCAM1, MEF2C, TBX5, MYL7, TTN, NR2F2, VIM, MYL2, ACTN2, SNAI2, CNN1

Column: 44161_2024_544_MOESM9_ESM.xlsx-Recent_cardiac-enriched_in_DCM-gtf_id
Genes (16): STAT4, C5orf46, B3GNT7, TRAFD1, FOSB, GADD45A, CFAP61, CREB3L1, TUBA3E, TNMD, CREM, GADD45G, TUBA3D, RPL27, PRSS50, WNT9A

Column: 44161_2024_544_MOESM10_ESM.xlsx-dNdS-gtf_id
Genes (10): ATP5PF, COX6A2, ATP5F1A, COX4I2, COX6C, COX5A, ATP5F1C, ATP5F1E, COX7B, ATP5PD

Column: 44161_2024_544_MOESM10_ESM.xlsx-Human-specific_TE_cardiac-enr-gtf_id
Genes (6): EEF1A2, TRDN, ENO3, MYOZ2, MYL2, MYH7
